Source: Rummagene, which extracts columns of genes from supplementary tables. Genes are given as human symbols even where the study used another organism, and not in the table's order.

Genes (7): CYP2B6, CYP2E1, CYP2C9, CYP2D6, CYP3A4, CYP1A2, CYP2C19
Column: JCPH-62-925.nxml--CYP_isoform
Caption: inhibitor of a number of human cytochrome P450 (CYP) enzymes 4 , 5 (Table **1**)  In Vitro IC50 Values for Ritonavir as Inhibitor of Activity of Human CYP IsoformsCYP1A2CYP2B6CYP2C9CYP2C19CYP2D6CYP2E1CYP3A

Paper: PMC9541177
